Source: Rummagene, which extracts columns of genes from supplementary tables. Genes are given as human symbols even where the study used another organism, and not in the table's order.

Genes (23): ALPL AXIN1 BGLAP BMP4 CTNNB1 DLX5 DVL1 FZD1 FZD8 IBSP MAP3K7 MAPK14 RUNX2 SMAD1 SMAD4 SMAD5 SMAD9 SP7 SPARC SPP1 TCF7 WNT10B WNT3A
Column: mmc2.xlsx-S21-Gene_Name
Caption: Multimedia component 2

Genes (50): A2M ACAT1 ACTC1 ACTG1 AK1 BLVRB CAPNS1 CCN1 CFL1 COL10A1 COL6A1 COL6A2 COL6A3 DDAH1 DDOST DTD1 ECH1 ENPP1 F10 GANAB GAS6 HNRNPH2 HTRA1 MGP OGFOD1 PDLIM2 PDLIM7 PHGDH PPP1R12A PRDX4 PSAT1 RAD23B RALA RAP1B RRBP1 SERPINE1 SLC3A2 SPTAN1 SPTBN1 SRSF2 STAT1 SUB1 TGFBI THBS2 TIMP3 TMEM109 TMEM43 TNC TXNRD1 UBE2V2
Column: mmc2.xlsx-S20-Gene_Name
Caption: Multimedia component 2

Genes (66): AP3D1 APOC3 APP ASNS AXL BHMT C12orf57 C1R CHGA CKB CLEC11A CNPY3 COL12A1 COL7A1 COMMD6 CTHRC1 DCD EEF1A2 ENPP1 EOGT F10 F2 F5 F9 FBLN5 FKBP2 GALE GAMT GBA1 GCLM GOLGB1 HERC4 HTRA1 IDH3G IGF1 IGF2 IGFBP1 IRGQ KPNA2 MMP13 MT2A NPC2 NUDCD3 OSBP2 OSGEP POGLUT3 PPM1F PPT1 PRPF6 RAB3B RAE1 RILPL1 SEPTIN10 SERPIND1 SMC2 SPARCL1 SPOCK1 SPP1 SPTBN1 SRPX STC2 TGFB1 TIMP1 TMPO TNS3 VPS51
Column: mmc2.xlsx-S12-Gene_Symbol
Caption: Multimedia component 2

Genes (102): A2M AHSG AP1G1 APOA4 APOB APOC3 APOE APOH ARL1 ARL6IP5 ASS1 AXL BHMT C3 C7 C9 CCDC80 CHGA CHMP5 CLEC11A COL11A1 COL12A1 COPS5 COPS8 DCN DIAPH1 EXOC6B F10 F2 F5 F9 FBLN1 GC GOLGB1 GREM1 HAGH HAT1 HBB HERC4 HPX IGF1 IGF2 IGFBP1 IRGQ ITGA3 ITGBL1 ITIH2 ITIH3 KRT2 KRT35 KRT5 LIMD2 LIN7C LTBP1 MMP13 MSRB3 NEGR1 NPR3 NSUN2 NXN OLFML3 OSBP2 PIP4K2B PLCD1 PLG POTEJ PPM1B PPM1F PSAT1 PSMD14 PTX3 PYCR2 PZP RAB6A SERPINA7 SERPINC1 SERPIND1 SERPINF1 SERPINF2 SLC12A4 SNX18 SORBS3 SPARCL1 SPOCK1 SPP1 SPTBN1 SRGN SSBP1 STAT2 STC2 TACC1 TF THBS1 THBS2 THBS4 TIMM10 TPM1 TRAM1 TST VNN1 VTN YIF1B
Column: mmc2.xlsx-S11-Gene_Symbol
Caption: Multimedia component 2

Genes (90): A2M ACAN ADPRS AFP AHSG ALB APOA4 APOB APOC3 APOE APOH BHMT C3 C7 C9 CHGA CKB CLEC11A CLEC3B COA4 COL11A1 DCD DKK3 DRC2 EPHX1 F10 F2 F5 F9 FBLN1 FECH FMOD GALK1 GC GLUL GMPPB HAGH HBB HPX IGF1 IGF2 IGFBP1 IGFBP2 ITGBL1 ITIH1 ITIH2 ITIH3 KIF20B KNG1 KRT1 KRT10 KRT2 KRT33A KRT5 KRT6A KRT9 LIMD2 LTBP1 LTF MFAP2 MGP MMP13 NID2 NMT1 NT5DC2 OGN OLFML3 OSBP2 PLG POSTN POTEJ PSMB10 PTX3 RBP4 RNPS1 SEC14L2 SERPINC1 SERPINF2 SKIC3 SNX18 SPARC SPARCL1 SPP1 SPTBN1 SSBP1 TACC1 TF TGFB1 TIPRL YAP1
Column: mmc2.xlsx-S10-Gene_Symbol
Caption: Multimedia component 2

Genes (207): ABCF1 ACIN1 ACSL1 ACTA2 ACTB ACTBL2 ALCAM ANP32A ANP32B ANXA1 ANXA2 ANXA4 ANXA6 ANXA7 AP2A2 AP2M1 AP3B1 APMAP APOA4 APPL2 ARHGAP17 ARL6IP4 ARL6IP5 ARMC1 ARSA ATP5ME BANF1 BCLAF1 BRIX1 BTF3 BZW1 C11orf58 CBX5 CDK1 CLPP CNN1 COL8A1 COMMD3 COX4I1 COX5A CSPG4 DCAF8 DDOST DDRGK1 DDX46 DENR DR1 DRAP1 EIF3CL EIF5 EIF5B EMC10 EMC7 EML3 ENDOD1 EPHX1 FADD FBL FBLN1 FMR1 FTH1 FTL FTO GAS6 GLIPR2 GLS GUK1 GYS1 H2AC6 H2BC12 H2BC18 HINT2 HMGA1 HMGB1 HMGB2 HMGB3 HSD17B12 IGF2BP2 KRT10 KRT33A KRT33B KRT35 KRT36 KRT7 KRT82 KRTAP11-1 LGALS3BP LMOD1 LUC7L2 LYPLA1 MACROH2A1 MAX MCM2 MGP MICAL1 MMGT1 MYL6 MYO1C MYO1D MYO1E NACA NDUFV2 NDUFV3 NEGR1 NEXN NFIX NPM1 NPM3 NPTN NUCKS1 NUCLEOLIN PARP4 PDAP1 PEBP1 PIN4 PIP4K2B PITRM1 PLCD1 PLIN2 POLR2M PPIB PPM1G PQBP1 PRPF4 PRUNE2 PTGES3 PTMS PTX3 PXDN RAB31 RAB5A RAC2 RANGAP1 RCC2 REXO2 RHOB RPA1 RPL10 RPL13 RPL13A RPL15 RPL18 RPL18A RPL22 RPL23 RPL24 RPL27 RPL27A RPL28 RPL3 RPL35A RPL4 RPL5 RPL6 RPL7 RPL7A RPL8 RPLP2 RPN2 RPS13 RPS18 RPS23 RPS24 RPS4X RPS6 RPS8 RRAS2 S100A10 S100A11 S100A6 SCUBE3 SERPINB2 SET SKIC3 SOD2 SORBS3 SPCS2 SRSF1 SRSF2 SRSF3 SRSF4 SRSF5 SRSF6 SRSF7 STAT2 SUB1 SUN2 SYNPO2 TF THRAP3 TMEM109 TOM1L2 TPM1 TRA2A TRA2B TRAM1 TSC22D1 TSG101 TST TTC9C U2AF2 VAPA VCAN VDAC3 WASF2 ZNF428 ZRANB2
Column: mmc2.xlsx-S9-Gene_Symbol
Caption: Multimedia component 2

Genes (221): AAMDC ABCF1 ACIN1 ACSL1 ACTA2 ACTB ACTBL2 ALYREF ANP32A ANP32B AP2A2 AP3D1 ARHGAP17 ARL6IP4 BANF1 BCLAF1 BRIX1 BTF3 BZW1 C11orf58 C1orf198 C8B CALR CAPNS1 CBX1 CBX5 CD81 CFH CIAO1 CLNS1A CLPP CNPY4 COPS2 COX7A2 CPSF7 CREG1 CSNK2B CSPG4 DCD DCTN5 DDRGK1 DDX46 DENR DNAJB1 DPY30 DPYD DRAP1 DYNLT1 EEF1D EFTUD2 EHD4 EIF2S2 EIF3CL EIF3D EIF3J EIF5 EIF5B ELOF1 EMC7 ERC1 FADD FAHD1 FAM114A2 FKBP8 FMR1 FN3KRP FTL FTO GALE GAMT GAS6 GCSH GNL3 GYS1 H2AC6 H2BC11 H2BC12 H2BC18 HDAC1 HDGF HINT2 HMCN1 HMGA1 HMGB1 HMGB2 HMGB3 HNRNPC HP1BP3 HSP90AA1 HSP90AB1 IGFBP3 ISOC2 KANK2 LAMB2 LARP1 LIMS2 LMOD1 LRRC15 LTBP3 LUC7L2 LYPLA1 MAP4K4 MATR3 MAX MCM2 MCM3 MGP MYO1D MYO6 NAA50 NACA NAP1L1 NDRG1 NDUFV3 NEU1 NME1 NPM1 NPM3 NUCKS1 NUCLEOLIN NUDCD3 NUP214 OSBP PARP4 PARVA PCYT1B PDAP1 PDCD4 PDIA4 PHLDB1 PLIN2 PNN POGLUT3 POLR2M PPM1G PPP1R12A PTGES3 PTGS1 PTMA PTMS PTPN23 PURA PURB PXDN PYGM RAB11FIP5 RAB31 RAB5A RAE1 RALY RANBP9 RANGAP1 RCC2 RHOB RIC8A RNASET2 ROCK1 RPE RPL22 RPL27 RPL27A RPL35 RPL35A RPL37A RPLP1 RPLP2 RPS13 RPS18 RPS23 RPS25 RPS6 SCUBE3 SEPTIN10 SET SETD7 SF3A3 SF3B2 SKIC2 SKIC3 SMC2 SPCS2 SPECC1L SPP2 SRP19 SRPX SRRT SRSF1 SRSF2 SRSF3 SRSF4 SRSF5 SRSF6 SRSF7 ST13 STAT3 STOM SUB1 SYNPO2 TAX1BP3 TCEAL3 THRAP3 TJP2 TLN2 TOM1L2 TOMM34 TPBG TRA2A TRA2B TRAP1 TSC22D1 TUBB4A U2AF2 UBA52 UBE2O UBE2Z URI1 VPS37C WASF2 WDR26 XRN2 ZNF428
Column: mmc2.xlsx-S8-Gene_Symbol
Caption: Multimedia component 2

Genes (365): AAMDC ACBD3 ACIN1 ACTB AEBP1 ALDH1L2 ALYREF ANP32A ANP32B AP2A2 AP3D1 APP APPL2 ARF5 ARL6IP5 ASS1 ATP5F1D BCLAF1 BET1L BRIX1 BTF3 BZW1 C11orf58 C12orf57 C1R CALR CALU CAND1 CBX1 CBX5 CCDC6 CCDC80 CD81 CDC37 CHTOP CIAO1 CLNS1A CNPY2 CNPY4 COASY COL16A1 COL4A1 COL7A1 COL8A1 COMMD3 COMMD6 COPS2 COPZ2 COX7A2 CPQ CREG1 CSNK2A1 CSNK2B CST3 CSTF2 CTNNBL1 CTPS1 DDRGK1 DDT DDX42 DDX46 DENR DIAPH1 DNAJA1 DPYD DR1 DRAP1 DRG2 DYNC1LI1 DYNLL1 DYNLT1 EEF1A2 EEF1D EEF1G EFTUD2 EHD2 EIF2S2 EIF3CL EIF3D EIF3J EIF3M EIF4G1 EIF5 EIF5B ELOF1 EMC10 ENDOD1 EPN1 ERC1 FADD FAHD1 FAM114A2 FAM120A FAU FBL FIGNL1 FKBP14 FMR1 FN3KRP FTH1 FTL FTO G3BP2 GAA GALE GAMT GAS6 GBA1 GCSH GLS GNL3 GOLGA3 GPC1 GSK3B GYS1 H1-3 H1-5 H2AC6 H2BC12 H2BC18 HAT1 HDAC1 HDGF HERC4 HEXA HINT2 HMGA1 HMGB1 HMGB2 HMGB3 HNRNPC HNRNPR HNRNPU HNRNPUL2 HP1BP3 HSP90AA1 HSP90AB1 HSP90B1 HUWE1 IARS1 IGFBP3 INPPL1 IRGQ ISOC2 KANK2 KLC2 KRT85 LAMB2 LARP1 LGALS3BP LIMS2 LMOD1 LRRC15 LTBP3 LUC7L2 LYPLA1 MACROH2A1 MAGED2 MAP1B MAP2K1 MATR3 MAX MCM2 MCM3 MCTS1 METAP2 MMGT1 MYH10 MYH9 MYL6 MYLK MYO1D MYO1E MYO6 NAA50 NACA NAP1L1 NDUFS4 NDUFV3 NEXN NME1 NPM1 NPM3 NUCKS1 NUDCD3 OSBP P4HB PACSIN2 PALLD PARP4 PARVA PCK2 PCYT1B PDAP1 PDCD4 PDCD5 PDIA4 PHLDB1 PIP4K2B PLCD1 PLIN2 PNN POGLUT3 POLR2M PPIB PPIC PPM1G PPP1R12A PPP1R2 PRAF2 PRKAR2A PRKCSH PRPF31 PRPF8 PRRC2C PSMA3 PSMC1 PTGES3 PTMA PTMS PTPN23 PURA PURB PYCR2 PYGM RAB11FIP5 RAB13 RAB3GAP1 RALB RALY RANBP9 RANGAP1 RBM10 RBMX RCC2 RIC8A ROCK1 RPA2 RPL10 RPL10A RPL13 RPL13A RPL15 RPL18 RPL18A RPL19 RPL21 RPL22 RPL23 RPL23A RPL24 RPL26 RPL27 RPL27A RPL28 RPL29 RPL3 RPL31 RPL32 RPL34 RPL35 RPL36 RPL36AL RPL37 RPL37A RPL38 RPL4 RPL5 RPL6 RPL7 RPL7A RPL8 RPLP0 RPLP1 RPLP2 RPS11 RPS15 RPS18 RPS23 RPS24 RPS25 RPS27A RPS3A RPS4X RPS6 RPS7 RPS8 RPS9 RRAS2 RRS1 RSL1D1 SAFB SCUBE3 SET SETD7 SF3A1 SF3A3 SF3B2 SLC12A4 SLK SMC2 SMNDC1 SNRPA SNRPD1 SNRPD2 SNRPD3 SNW1 SNX1 SORBS3 SPECC1L SRP19 SRP68 SRP72 SRSF1 SRSF2 SRSF3 SRSF5 SRSF6 SRSF7 SSB ST13 STAT2 STRN3 STRN4 SYNCRIP SYNPO2 TAX1BP3 TCEAL3 THRAP3 THUMPD1 TIMM10 TLN2 TMEM109 TP53BP1 TRA2A TRA2B TRAP1 TRIP10 TSC22D1 TST TUBB TUBB2A TUBB3 TUBB4A TUBB6 U2AF2 UBA52 UBE2O UBE2Z UBE3C UBE4A UBR4 URI1 USO1 VDAC3 VPS51 WASF2 WDR26 XRN2 YARS1 YBX1 ZC3H15 ZNF326 ZNF428 ZRANB2
Column: mmc2.xlsx-S7-Gene_Symbol
Caption: Multimedia component 2

Paper: PMC7334494
